Paper: PMC7611956
Source: Rummagene, which extracts columns of genes from supplementary tables. Genes are given as human symbols even where the study used another organism, and not in the table's order.

Column: EMS133265-supplement-Supplementary_Tables.xlsx-1-Single-variant_loci-moderate_transcript_csq
Caption: in VEP. We identified 2,284 single coding variants linking 378 genes to 303 traits (**Supplementary Table 1**)
Genes (354): ABCA6, ABCB6, ABCC1, ABCC6, ABCG8, ABHD15, ABL1, ACAN, ACKR1, ACKR2, ADA2, ADAMTS10, ADAMTS17, ADAMTS8, ADGRG6, ADGRL4, ADH1B, AGER, AGXT2, AIFM2, ALDH2, ALOX15, ALX4, AMOTL2, ANAPC4, ANGPTL4, ANXA9, AOC1, AP1G2, APOA4, APOE, APOH, ARHGAP17, ARHGAP25, ARHGEF40, ASB2, ATP11A, ATP13A1, AXIN1, B4GALNT3, BIN2, BMP3, C1R, C1orf167, C8B, CACNA1H, CACNA1S, CAMK2B, CARD14, CARS1, CASQ1, CAVIN2, CCDC141, CCL24, CCND3, CCR7, CD300A, CDA, CDKN1B, CDKN1C, CEBPE, CEP164, CETP, CFB, CFHR4, CHD4, CHGA, CHSY1, CKAP2L, CLN8, CPS1, CPT1A, CPVL, CRIP1, CRYZ, CST1, CTU1, CUBN, CX3CR1, CYFIP1, CYP1B1, CYTL1, DAP, DBH, DENND2C, DHX37, DNAJC13, DNASE1L3, DOCK8, DOK2, DOT1L, DPEP1, DSE, E2F7, ECE2, EDEM3, EGLN2, EHBP1L1, ELN, EMILIN3, ENPP2, EPB41L5, EPO, ERCC4, F13A1, F5, FAT1, FBN2, FBXL14, FCGR2A, FGB, FHOD3, FITM2, FKBP4, FNDC3B, FREM2, FUT2, FUT3, GAL3ST3, GALT, GATA5, GC, GCDH, GCKR, GLIS3, GLT8D2, GMPR2, GP6, GPLD1, GSE1, HABP2, HBB, HDAC7, HDHD5, HELB, HFE, HGF, HGFAC, HLA-B, HNF4A, HOXC13, HRCT1, HSD17B11, ICAM1, ICOSLG, IFIH1, IFITM2, IGF2R, IGFBP3, IGSF22, IL11, IL17RA, IL23R, IL27RA, IL6R, INPP5A, INSC, IQGAP2, JAK2, JAML, JUP, KAZALD1, KCNJ11, KDM4C, KDR, KEL, KIF23, KIF4B, KLHDC7B, KLK11, KLK14, LACC1, LAMC3, LCP2, LIF, LILRA4, LILRB2, LMTK1, LRP5, LRPAP1, LTBP4, LTF, LYZ, MAP4K5, MCM4, MCM8, MKNK2, MMP14, MPO, MRTFA, MTHFR, MTMR11, MYH6, NAV2, NCAN, NDOR1, NEB, NEUROG3, NHERF2, NLRP11, NOD2, NPR1, NRIP1, OCA2, OSBP2, OTULINL, P2RY2, PADI3, PAM, PANK4, PATJ, PAX4, PCSK9, PCYOX1, PCYT1A, PDE11A, PEAR1, PFKM, PGBD1, PHC3, PHLDA3, PIEZO1, PLA2G7, PLAU, PLAUR, PLCB3, PLCD1, PLEK, PLXNB2, PML, POC5, PRC1, PRDM16, PRDM6, PREP, PRG3, PRIM1, PROCR, PRODH, PRR5L, PRSS56, PTPN22, PTPRH, PVR, PYCR3, R3HDM2, RAET1E, RAPGEF3, RBM47, RELN, RGL3, RGS16, RHCE, RIN2, RIOK3, RIOX2, RNF207, RNF43, RPA1, RPL13, RPL3L, RPL5, RREB1, RTL1, S100A7A, S1PR1, S1PR2, S1PR4, SCARF2, SEC23A, SELP, SERPINA1, SFTPB, SFTPD, SH2B3, SHARPIN, SIAE, SIGLEC6, SIRPB2, SLAMF8, SLC24A5, SLC25A37, SLC25A45, SLC30A8, SLC39A8, SLC44A4, SLC45A2, SLC6A20, SLCO1B1, SLFN14, SMAD3, SMPD1, SOS2, SPECC1, SPHK2, SPRING1, SREK1IP1, SRSF9, SSTR5, SUSD5, SVEP1, TAS2R38, TBX15, TBX5, TCF25, TCIRG1, TCN1, TESK2, TESPA1, TF, TFR2, THBS3, THSD7A, TLN2, TLR1, TLR4, TMC6, TMC8, TMEM119, TMEM131L, TMEM175, TMPRSS6, TNFRSF13B, TNFRSF8, TNFSF13, TNS1, TPCN2, TRAF3IP2, TRIM41, TRIM5, TRIM58, TSPAN32, TSPOAP1, TUBB1, TYK2, TYR, UQCRC1, VDR, VSIR, WNT10A, WSCD2, ZBTB4, ZBTB48, ZBTB7B, ZC3HC1, ZDHHC12, ZFAT, ZFHX4, ZHX3, ZMYM6, ZNF490, ZNF628, ZNF76, ZNF800

Column: EMS133265-supplement-Supplementary_Tables.xlsx-1-Single-variant_loci-high_transcript_csq
Caption: in VEP. We identified 2,284 single coding variants linking 378 genes to 303 traits (**Supplementary Table 1**)
Genes (17): AZU1, CCND3, CCR7, CD36, CHRNA4, CLYBL, FLG, GJB2, GNA12, GPR151, KIAA1755, KRT31, LPA, NOD2, SMIM1, VDR, ZNF484

Column: EMS133265-supplement-Supplementary_Tables.xlsx-2-Approved_therapy_genes-Gene
Caption: in VEP. We identified 2,284 single coding variants linking 378 genes to 303 traits (**Supplementary Table 1**)
Genes (8): ALDH2, CHRNA4, EGLN2, HBB, KCNJ11, NPR1, PCSK9, TYK2

Column: EMS133265-supplement-Supplementary_Tables.xlsx-4-Non-coding_QTL_coloc-qtl_gene_id
Caption: in VEP. We identified 2,284 single coding variants linking 378 genes to 303 traits (**Supplementary Table 1**)
Genes (343): AAGAB, ABCB9, ABHD15, ABO, ABT1, ACADVL, ACAP1, ADAM19, ADAMTSL4, ADM, ADORA1, AHI1, ANAPC4, ANKRD28, ANKRD55, AP5B1, APOBEC3A, APOBEC3B, APOBR, ARHGAP15, ARHGAP24, ARHGAP33, ARHGAP42, ARHGEF3, ARHGEF5, ARIH2, ARL17B, ARMH3, ARNT2, ARRDC2, AS3MT, ASAP1, ATP1B2, ATP5MK, ATP8B3, AXIN1, B3GALT6, B4GAT1, BACH2, BCAR1, BCL6, BEND3, BLK, BNC2, BTN2A2, C1GALT1, C1QTNF4, CALCOCO2, CAMK1D, CAMK4, CAMKMT, CARD11, CARD9, CAST, CBX6, CCDC71, CCR1, CCR4, CCS, CD47, CDC123, CDK10, CDK2AP1, CELSR2, CENPP, CEP128, CEP170, CFDP1, CHI3L2, CHMP1A, CHMP4B, CKM, CLMN, CLYBL, COPZ2, CORO6, COX6B1, CPT1C, CTDNEP1, CTSF, CTSH, CTXND1, CWF19L2, CYP4V2, CZIB, DAGLB, DCAKD, DCLRE1B, DCPS, DCXR, DEK, DISP2, DMPK, DNAAF11, DNAI3, DNAJB12, DNLZ, DOCK7, EDARADD, EHBP1L1, EIF3CL, EIF6, ELAPOR1, ELMO1, ENDOG, EP300, ERAP2, ERBB3, ERMP1, FADS1, FADS2, FAM167A, FANCA, FASTKD5, FBH1, FBN2, FBXO31, FCER1A, FDFT1, FHL3, FRRS1L, FURIN, FUT3, GCDH, GLB1, GLIPR1, GLS2, GLYCTK, GOLPH3L, GPR162, GPR19, GPR35, GPR84, GRK4, GSAP, GSDMB, GSDMD, GSTM1, GSTM2, GSTM4, GTF2IRD2, H2BC5, H4C8, HECTD4, HES4, HHEX, HLA-DQA2, HMGB1, HOXB2, HP, HSD17B12, HSD3B7, HSPA4, ICAM5, IFI30, IFITM3, IFNGR2, IKZF3, IL12RB2, IL18R1, IL18RAP, IL22RA2, IL2RA, IL32, IL33R, IL4R, IL6ST, INO80E, IQGAP1, IRF3, IRF4, ISG15, JOSD1, KANSL1, KCTD11, KDM1B, KDM3B, KLHDC7A, KMT5A, LCN8, LEPR, LOC124902694, LRFN4, LRP1, LRRC46, LRRIQ3, LRRK2, MAP1LC3A, MAU2, MCOLN3, MDM4, MEI1, MFN2, MMP24OS, MNT, MPI, MSRA, MTCH2, MTRFR, MUC5B, MYEOV, N4BP2L2, NCF1, NCF4, NCKIPSD, NECTIN2, NFATC3, NKX2-3, NMRK1, NPEPPS, NRBP1, NSF, NTN5, NUFIP2, OLFML1, OPRL1, ORMDL3, OSER1, OVOL1, P4HTM, PARP4, PCGF3, PDGFA, PHACTR1, PHACTR4, PIDD1, PLA2G15, PLCD1, PLEKHA1, PLEKHO2, PLGRKT, PPFIA4, PPFIBP2, PPP1R16A, PPP1R1B, PPP6R1, PRELID1, PRKAR1B, PRKCQ, PROCR, PRSS16, PSMC3, PSRC1, PUS10, PVALB, PYGB, R3HDM2, RAB29, RAD51C, RAD54B, RAVER2, RBM6, REG4, RERE, RFT1, RGS14, RIMKLB, RIN3, RNF112, RORC, RPS26, RTF1, SACM1L, SBNO1, SCAMP2, SCMH1, SCRN2, SEC61A2, SEMA4B, SESN3, SH3PXD2B, SHISA4, SIPA1, SIRT1, SKAP1, SLC22A1, SLC22A5, SLC24A4, SLC2A12, SLC7A6, SLK, SNU13, SNX11, SNX19, SORT1, SPATA7, SPDYE12, SPECC1, SPINT2, SPIRE2, SPNS1, SPPL3, SPRYD4, SPSB1, SRD5A3, SRR, SSPN, STAT4, STAT6, STX4, SULT1A1, SUMF1, SUOX, SYCP2L, SZRD1, TBKBP1, TCF25, TEF, TGFB3, TGFBR1, TGM3, THBS3, TMEM106B, TMEM116, TMEM50A, TMEM71, TNFRSF18, TNNT3, TNS2, TOM1, TPO, TRAF3IP3, TRIM37, TRIM38, TRMO, TRPC4AP, TSLP, TST, TYK2, UBA7, UBE2Z, UFSP1, UTP25, VILL, VPS9D1, WDR24, WDTC1, XRCC3, ZKSCAN3, ZNF276, ZNF831, ZSCAN26, ZSCAN9

Column: EMS133265-supplement-Supplementary_Tables.xlsx-4-Non-coding_QTL_coloc-qtl_gene_name
Caption: in VEP. We identified 2,284 single coding variants linking 378 genes to 303 traits (**Supplementary Table 1**)
Genes (343): AAGAB, ABCB9, ABHD15, ABO, ABT1, ACADVL, ACAP1, ADAM19, ADAMTSL4, ADM, ADORA1, AHI1, ANAPC4, ANKRD28, ANKRD55, AP5B1, APOBEC3A, APOBEC3B, APOBR, ARHGAP15, ARHGAP24, ARHGAP33, ARHGAP42, ARHGEF3, ARHGEF5, ARIH2, ARL17B, ARMH3, ARNT2, ARRDC2, AS3MT, ASAP1, ATP1B2, ATP5MK, ATP8B3, AXIN1, B3GALT6, B4GAT1, BACH2, BCAR1, BCL6, BEND3, BLK, BNC2, BTN2A2, C1GALT1, C1QTNF4, CALCOCO2, CAMK1D, CAMK4, CAMKMT, CARD11, CARD9, CAST, CBX6, CCDC71, CCR1, CCR4, CCS, CD47, CDC123, CDK10, CDK2AP1, CELSR2, CENPP, CEP128, CEP170, CFDP1, CHI3L2, CHMP1A, CHMP4B, CKM, CLMN, CLYBL, COPZ2, CORO6, COX6B1, CPT1C, CTDNEP1, CTSF, CTSH, CTXND1, CWF19L2, CYP4V2, CZIB, DAGLB, DCAKD, DCLRE1B, DCPS, DCXR, DEK, DISP2, DMPK, DNAAF11, DNAI3, DNAJB12, DNLZ, DOCK7, EDARADD, EHBP1L1, EIF3CL, EIF6, ELAPOR1, ELMO1, ENDOG, EP300, ERAP2, ERBB3, ERMP1, FADS1, FADS2, FAM167A, FANCA, FASTKD5, FBH1, FBN2, FBXO31, FCER1A, FDFT1, FHL3, FRRS1L, FURIN, FUT3, GCDH, GLB1, GLIPR1, GLS2, GLYCTK, GOLPH3L, GPR162, GPR19, GPR35, GPR84, GRK4, GSAP, GSDMB, GSDMD, GSTM1, GSTM2, GSTM4, GTF2IRD2, H2BC5, H4C8, HECTD4, HES4, HHEX, HLA-DQA2, HMGB1, HOXB2, HP, HSD17B12, HSD3B7, HSPA4, ICAM5, IFI30, IFITM3, IFNGR2, IKZF3, IL12RB2, IL18R1, IL18RAP, IL22RA2, IL2RA, IL32, IL33R, IL4R, IL6ST, INO80E, IQGAP1, IRF3, IRF4, ISG15, JOSD1, KANSL1, KCTD11, KDM1B, KDM3B, KLHDC7A, KMT5A, LCN8, LEPR, LRFN4, LRP1, LRRC46, LRRIQ3, LRRK2, MAP1LC3A, MAU2, MCOLN3, MDM4, MEI1, MFN2, MMP24OS, MNT, MPI, MSRA, MTCH2, MTRFR, MUC5B, MYEOV, N4BP2L2, NCF1, NCF4, NCKIPSD, NECTIN2, NFATC3, NKX2-3, NMRK1, NPEPPS, NRBP1, NSF, NTN5, NUFIP2, OLFML1, OPRL1, ORMDL3, OSER1, OVOL1, P4HTM, PARP4, PCGF3, PDGFA, PHACTR1, PHACTR4, PIDD1, PLA2G15, PLCD1, PLEKHA1, PLEKHO2, PLGRKT, PPFIA4, PPFIBP2, PPP1R16A, PPP1R1B, PPP6R1, PRELID1, PRKAR1B, PRKCQ, PROCR, PRSS16, PSMC3, PSRC1, PUS10, PVALB, PYGB, R3HDM2, RAB29, RAD51C, RAD54B, RAVER2, RBM6, REG4, RERE, RFT1, RGS14, RIMKLB, RIN3, RNF112, RORC, RPS26, RTF1, SACM1L, SBNO1, SCAMP2, SCMH1, SCRN2, SEC61A2, SEMA4B, SESN3, SH3PXD2B, SHISA4, SIGLEC5, SIPA1, SIRT1, SKAP1, SLC22A1, SLC22A5, SLC24A4, SLC2A12, SLC7A6, SLK, SNU13, SNX11, SNX19, SORT1, SPATA7, SPDYE12, SPECC1, SPINT2, SPIRE2, SPNS1, SPPL3, SPRYD4, SPSB1, SRD5A3, SRR, SSPN, STAT4, STAT6, STX4, SULT1A1, SUMF1, SUOX, SYCP2L, SZRD1, TBKBP1, TCF25, TEF, TGFB3, TGFBR1, TGM3, THBS3, TMEM106B, TMEM116, TMEM50A, TMEM71, TNFRSF18, TNNT3, TNS2, TOM1, TPO, TRAF3IP3, TRIM37, TRIM38, TRMO, TRPC4AP, TSLP, TST, TYK2, UBA7, UBE2Z, UFSP1, UTP25, VILL, VPS9D1, WDR24, WDTC1, XRCC3, ZKSCAN3, ZNF276, ZNF831, ZSCAN26, ZSCAN9

Column: EMS133265-supplement-Supplementary_Tables.xlsx-6-Coding_eQTL_colocs-phenotype_id
Caption: in VEP. We identified 2,284 single coding variants linking 378 genes to 303 traits (**Supplementary Table 1**)
Genes (71): ACKR1, ACP2, ACTN3, ADORA1, ALX4, APOBR, ARHGAP15, ASPSCR1, CACNA1H, CAMLG, CANX, CBX8, CD226, CHRND, CNDP2, CNTNAP1, CSNK1G1, CTU2, CX3CR1, CXXC1, DAP, DDX51, DOK2, ECRG4, EDEM3, ENTR1, EPDR1, ERP27, FAM177A1, FOXN2, GCN1, GSDMD, H2AC6, HRCT1, HYAL3, IFITM2, INPP5B, JAKMIP3, KIAA1614, MADD, MAP3K11, MARCHF2, MCM4, METRN, MFAP2, MRPL52, MSL1, MYH11, NFU1, PATJ, PDXDC1, PLAUR, PRIM1, PRKAB1, PRMT7, PTPN12, RBM48, RELL2, SH3YL1, SNX32, TCN1, TLR1, TMEM89, TNIK, TSPAN3, UBASH3A, VKORC1, VLDLR, ZNF132, ZNF502, ZNF800

Column: EMS133265-supplement-Supplementary_Tables.xlsx-6-Coding_eQTL_colocs-gene_id; EMS133265-supplement-Supplementary_Tables.xlsx-6-Coding_eQTL_colocs-csq_gene
Caption: in VEP. We identified 2,284 single coding variants linking 378 genes to 303 traits (**Supplementary Table 1**)
Genes (72): ACKR1, ACP2, ACTN3, ADAM15, ADORA1, ALX4, APOBR, ARHGAP15, ASPSCR1, CACNA1H, CAMLG, CANX, CBX8, CD226, CHRND, CNDP2, CNTNAP1, CSNK1G1, CTU2, CX3CR1, CXXC1, DAP, DDX51, DOK2, ECRG4, EDEM3, ENTR1, EPDR1, ERP27, FAM177A1, FOXN2, GCN1, GSDMD, H2AC6, HRCT1, HYAL3, IFITM2, INPP5B, JAKMIP3, KIAA1614, MADD, MAP3K11, MARCHF2, MCM4, METRN, MFAP2, MRPL52, MSL1, MYH11, NFU1, PATJ, PDXDC1, PLAUR, PRIM1, PRKAB1, PRMT7, PTPN12, RBM48, RELL2, SH3YL1, SNX32, TCN1, TLR1, TMEM89, TNIK, TSPAN3, UBASH3A, VKORC1, VLDLR, ZNF132, ZNF502, ZNF800

Column: EMS133265-supplement-Supplementary_Tables.xlsx-6-Coding_eQTL_colocs-gene_name
Caption: in VEP. We identified 2,284 single coding variants linking 378 genes to 303 traits (**Supplementary Table 1**)
Genes (71): ACKR1, ACP2, ACTN3, ADAM15, ADORA1, ALX4, APOBR, ARHGAP15, ASPSCR1, CACNA1H, CAMLG, CANX, CBX8, CD226, CHRND, CNDP2, CNTNAP1, CSNK1G1, CTU2, CX3CR1, CXXC1, DAP, DDX51, DOK2, ECRG4, EDEM3, ENTR1, EPDR1, ERP27, FAM177A1, FOXN2, GCN1, GSDMD, H2AC6, HRCT1, HYAL3, IFITM2, INPP5B, JAKMIP3, KIAA1614, MADD, MAP3K11, MCM4, METRN, MFAP2, MRPL52, MSL1, MYH11, NFU1, PATJ, PDXDC1, PLAUR, PRIM1, PRKAB1, PRMT7, PTPN12, RBM48, RELL2, SH3YL1, SNX32, TCN1, TLR1, TMEM89, TNIK, TSPAN3, UBASH3A, VKORC1, VLDLR, ZNF132, ZNF502, ZNF800

Column: EMS133265-supplement-Supplementary_Tables.xlsx-8-Gold-standard_genes-Gene_ID; EMS133265-supplement-Supplementary_Tables.xlsx-8-Gold-standard_genes-Gene_name
Caption: in VEP. We identified 2,284 single coding variants linking 378 genes to 303 traits (**Supplementary Table 1**)
Genes (379): ABCA1, ABCB11, ABCB9, ABCG2, ABHD8, ABO, ACADL, ACADM, ACADS, ACE, ACHE, ACMSD, ACY3, ADAMTS10, ADAMTS17, ADH1B, ADHFE1, ADORA2A, ADRB1, ADRB2, AGPAT1, AGXT2, AHR, AKT1, ALAD, ALDH18A1, ALDH1L1, ALDH2, ALK, ALOX12, ALPL, ANGPTL3, ANKH, ANPEP, AOC1, APOA2, APOB, APOE, APOH, AR, ARG1, ARSA, AS3MT, ASIP, ATF7IP, ATM, ATP10D, BCAR1, BCL11A, BCL2, BCO1, BHMT, BMP2, BMP5, BMP6, BNC2, BRCA2, C2CD4B, C5, CA12, CAMK1D, CASP8, CASR, CBS, CCND1, CCND2, CCNE1, CCR5, CD2, CD36, CD80, CDKN2A, CDKN2B, CERS4, CETP, CFD, CHEK2, CHRM3, CLDN14, COL11A1, COLGALT2, COMT, CPNE1, CPS1, CPT1A, CPT2, CRAT, CREBBP, CRP, CTSK, CUBN, CUX1, CYP17A1, CYP19A1, CYP1A2, CYP24A1, CYP2C19, CYP2D6, CYP2R1, CYP4A11, CYP4F2, DGAT2, DGKB, DHCR7, DIO1, DNMT3A, DOCK7, DPEP1, DPP4, DRD2, EBF1, ECI2, EFEMP1, EGFR, ELOVL2, EPOR, ESR1, ESR2, ETFA, ETFDH, F10, F11, F12, F2, F3, F5, FAT3, FDPS, FGF10, FGF21, FGF23, FGF7, FGFR2, FKBP1A, FLT3, FMO3, FOXA2, FOXE1, FRK, FSHR, FUT2, FUT8, G6PC2, GABRA2, GABRG2, GADL1, GALNT2, GATA2, GATM, GC, GCDH, GCK, GCKR, GCSH, GDF5, GGT1, GIPR, GLDC, GLIS3, GLP1R, GLS2, GMPR, GNMT, GOT2, GPD2, GPT, GRIA1, GRM3, GRM5, GRM8, GSC, GUCY1B1, HAL, HAO2, HCN4, HFE, HMGCR, HNF1A, HNF4A, HP, HRH1, HTR3A, IDO1, IGF2, IGFBP5, IL12B, IL1B, IL23A, IL2RA, IL4R, IL5RA, IL6R, IRF2BP2, IRF4, ISYNA1, ITGA4, IVD, JAK2, KCNH2, KCNJ11, KCNJ2, KCNK2, KCNK3, KEAP1, KLF5, KLHL42, KLKB1, KNG1, KYAT1, LCAT, LCT, LDHA, LDLR, LEPR, LHX3, LIPC, LMX1B, LPA, LPCAT3, LPGAT1, LPL, MAP3K1, MBOAT7, MC1R, MC4R, MCCC1, MIMS1, MLXIPL, MMACHC, MMP13, MMP9, MMUT, MNX1, MTHFR, MTNR1B, MTR, MTTP, MUC1, MUC5AC, MYC, NAT2, NAT8, NAXE, NEUROG3, NF1, NISCH, NLRC4, NPC1L1, NPR1, NR3C1, NR3C2, NT5E, OCA2, OPLAH, OR10G3, OR2A7, PAH, PAM, PAX4, PCSK9, PDE3A, PDPR, PDZK1, PHGDH, PLA2G7, PLG, PLTP, PNPLA3, POC5, PPARA, PPARG, PPIA, PPM1K, PROCR, PSMB5, PSPH, PTGDR2, PTGS2, PTHLH, PTPN22, RBFOX1, RBP4, RREB1, RSPO3, RUNX1, RXFP2, S1PR5, SCD, SCN5A, SELENBP1, SETBP1, SGPP1, SHBG, SIGMAR1, SLC13A5, SLC16A10, SLC16A11, SLC16A9, SLC1A4, SLC22A1, SLC22A11, SLC22A12, SLC22A16, SLC22A5, SLC25A1, SLC26A5, SLC27A2, SLC2A2, SLC2A9, SLC30A10, SLC30A8, SLC34A1, SLC38A4, SLC45A2, SLC5A6, SLC6A12, SLC6A20, SLC6A3, SLC7A5, SLC7A9, SMAD6, SNCA, SORT1, SOST, SPTA1, SPTLC3, STARD10, SUCLG2, SULT2A1, SV2A, TAS2R38, TAT, TBX3, TCF7L2, TCN1, TDO2, TET2, TF, TFR2, TGFBR2, THEM4, THPO, TKT, TLR9, TM6SF2, TMPRSS6, TNF, TNFRSF11A, TNFSF11, TP53, TRAF3IP2, TREH, TRPM6, TSLP, TSPYL5, TTR, TUBB, TUBB1, TUBB2A, TUBB3, TWIST1, TYMP, TYR, UGT1A1, UGT1A8, UGT2B10, UGT3A1, UMOD, VDR, VEGFA, VLDLR, WFS1, WNT16, WSCD2, XYLB, ZFP36L1, ZFPM1, ZFPM2, ZMIZ1
